Paper: PMC9338292 (part 6 of 7)
Gene lists read by software from the paper's tables and supplementary files (Rummagene). Names were converted to human gene symbols, whatever the organism studied; row order is not kept.

Column: 41467_2022_32098_MOESM7_ESM.xlsx-AFF1_Down-Supplementary_Data4_Genes_differentially_expressed_with_AFF1_or_AFF4_knockdown
Caption: To explore the roles of AFF1 and AFF**4**  Supplementary Data 4
Genes (1212): AAAS, AADAT, AARS2, ABCB6, ABHD10, ACADVL, ACD, ACSS1, ACTR3B, ADAM15, ADAMTS15, ADAMTSL1, ADAT2, ADCK5, ADCY3, ADISSP, ADORA2B, ADSL, AFF1, AFG2A, AGMAT, AGPAT5, AHCY, AK4, AKAP19, AKAP7, AKR1C3, ALDH16A1, ALDH18A1, ALDH1B1, ALDH3A1, ALDH4A1, ALDH7A1, ALG10, ALKBH2, ALMS1, AMD1, AMIGO2, AMPD2, ANAPC1, ANAPC5, ANGPTL2, ANKLE1, ANKRD2, ANKRD33B, ANKRD45, ANKS6, ANLN, ANO1, AP1G2, APEH, APLN, AQP3, ARHGAP11A, ARHGAP11B, ARHGAP19, ARHGAP25, ARHGDIB, ARHGEF19, ARHGEF39, ARL13B, ARL2, ARL9, ARMC6, ARRB2, ASF1B, ASL, ASPM, ATAD2, ATAD3A, ATAD5, ATG4C, ATIC, AUNIP, AURKA, AURKB, AUTS2, B3GALNT1, BAG2, BANF1, BARD1, BBS1, BBS5, BCAM, BCKDHA, BCL2, BCL2L12, BCS1L, BDH1, BDKRB1, BIRC5, BLM, BLMH, BOC, BOP1, BORA, BRCA1, BRCA2, BRI3BP, BRIP1, BRIX1, BTF3, BTN3A3, BUB1, BUB1B, BUD13, BZW2, C18orf54, C1QBP, C21orf58, C4orf46, C5orf34, C8orf88, C9orf40, CA12, CACYBP, CAD, CALML3, CAMKK1, CAND2, CAPNS2, CASP1, CBR1, CBR3, CBX2, CC2D2A, CCDC138, CCDC150, CCDC152, CCDC18, CCDC184, CCDC34, CCDC61, CCDC74B, CCDC77, CCDC8, CCDC86, CCNA2, CCNB1, CCNB1IP1, CCNB2, CCNE2, CCNF, CCP110, CD1D, CD320, CDC20, CDC25A, CDC25B, CDC25C, CDC45, CDC6, CDC7, CDCA2, CDCA3, CDCA5, CDCA7, CDCA7L, CDCA8, CDK1, CDK16, CDK4, CDKL1, CDKN2C, CDKN3, CDT1, CELF2, CENPA, CENPE, CENPF, CENPH, CENPI, CENPK, CENPL, CENPM, CENPN, CENPO, CENPP, CENPQ, CENPS, CENPU, CENPW, CEP126, CEP128, CEP15, CEP152, CEP55, CEP78, CEP83, CFAP119, CFAP263, CGAS, CGREF1, CHAC2, CHAF1A, CHAF1B, CHCHD4, CHEK1, CHEK2, CHERP, CHPT1, CHRNA5, CHST10, CHTF18, CIP2A, CIT, CKAP2, CKAP2L, CKMT1A, CKMT1B, CKS1B, CKS2, CLCA2, CLDN11, CLN6, CLSPN, CLUH, CMSS1, CNTLN, CNTNAP1, CNTRL, COL18A1, COL3A1, COL7A1, COQ2, COQ3, COQ4, COQ8A, CPAP, CPNE1, CPNE7, CPS1, CPVL, CRACR2A, CRKL, CSE1L, CSNK1G2, CSPG4, CTDNEP1, CTNNAL1, CTRL, CTU2, CUL9, CXCL14, CYB5D1, CYBRD1, CYP1B1, CYP24A1, CYP27B1, CYP2J2, DARS2, DBF4, DBF4B, DCLRE1B, DDB2, DDIAS, DDN, DDX11, DDX21, DDX39A, DDX41, DEK, DENND2A, DEPDC1, DEPDC1B, DHFR, DHFR2, DHODH, DHRS13, DHRS4L2, DHX34, DHX37, DIAPH3, DIPK2A, DKC1, DLGAP5, DLK2, DLL1, DLX1, DMC1, DNA2, DNAAF3, DNAAF5, DNAH14, DNAJC9, DNER, DNMT1, DOCK10, DOCK11, DOCK2, DONSON, DPCD, DPH5, DPYSL3, DSCC1, DTL, DTYMK, DUS3L, DUS4L-BCAP29, DUSP9, DUT, DYNC2H1, DYNC2I2, DYRK3, DZIP1, E2F1, E2F2, E2F8, EARS2, EBNA1BP2, EBPL, EDARADD, EDNRA, EEF1E1, EEF2K, EFHC2, EFTUD2, EIF3B, ELAVL2, ELP5, EMC1, EMC9, EME1, EMP2, ENOSF1, ENTR1, EOMES, EPAS1, EPGN, EPHX1, EPN3, ERCC6L, EREG, ERLIN1, ERVMER34-1, ESCO2, ESPL1, ETV5, EVA1C, EXO1, EXOSC2, EXOSC5, EXOSC8, EXOSC9, EZH2, F12, FAAP24, FABP5, FAM111B, FAM13A, FAM161A, FAM167A, FAM216A, FAM229B, FAM241A, FAM81A, FANCA, FANCB, FANCD2, FANCE, FANCG, FANCI, FANCL, FANCM, FAR2, FARS2, FARSB, FASN, FAT2, FBF1, FBL, FBRSL1, FBXO27, FBXO4, FBXO5, FDXR, FEN1, FEZ1, FGFBP1, FGFR3, FGFR4, FIGNL1, FIRRM, FKBP11, FKBP5, FNDC10, FOS, FOXM1, FOXRED1, FOXRED2, FST, FTCDNL1, FXN, FZD1, FZD2, G6PC3, G6PD, GAL3ST4, GALNT14, GART, GAS1, GAS2L3, GCAT, GCNT1, GCSAM, GDPD2, GEMIN4, GEMIN5, GEN1, GFUS, GGACT, GGH, GINS1, GINS2, GINS3, GINS4, GJB2, GLB1L3, GLDC, GLI1, GLUL, GLYCTK, GMNN, GMPS, GNG11, GNG2, GPI, GPR3, GPR63, GPSM2, GPX2, GRK6, GRWD1, GSDMD, GSR, GTF2H3, GTF3A, GTSE1, GUSB, H2AX, H2AZ1, H2AZ2, HAS2, HAS3, HASPIN, HAT1, HAUS1, HAUS4, HAUS5, HAUS6, HAUS7, HAUS8, HDHD5, HEATR1, HELLS, HENMT1, HERC5, HIC1, HILPDA, HIRA, HIRIP3, HJURP, HMGB1, HMGB2, HMGN2, HMMR, HMSD, HNRNPA1, HNRNPAB, HNRNPD, HNRNPM, HOXA7, HPDL, HPRT1, HR, HROB, HS6ST2, HSP90AA1, HSPA2, HSPA4L, HSPA9, HSPD1, HSPE1, HTRA1, HYLS1, IDH2, IDNK, IFRD2, IFT122, IFT56, IFT57, IFT70A, IGFBP2, IGFBP6, IGFLR1, IKBIP, IL12RB2, IL1A, IL33, IL7R, ILF3, IMP4, IMPA2, IMPDH2, INCENP, INKA1, INTS1, IPO4, IQGAP3, IRAK1BP1, ISL1, ISM1, ISY1, ITGA4, ITGB3BP, ITPK1, IVNS1ABP, JAG1, JAG2, JAM3, JMJD7, KAT14, KBTBD6, KCNQ5, KCNS2, KIAA0930, KICS2, KIF11, KIF14, KIF15, KIF18A, KIF18B, KIF20A, KIF20B, KIF22, KIF23, KIF24, KIF2C, KIF4A, KIF4B, KIFC1, KITLG, KLHL13, KLRG2, KNL1, KNSTRN, KNTC1, KPNA2, KRT222, KRT5, LAMA1, LAMB4, LARGE2, LAS1L, LDHB, LEF1, LFNG, LIAT1, LIG1, LIG3, LMNB1, LMNB2, LNP1, LONP1, LPAR3, LPCAT3, LPXN, LRFN1, LRIG1, LRP8, LRPPRC, LRR1, LRRC34, LRRC45, LRRC8C, LRRCC1, LSM5, LSM6, LSM7, LTB4R, LTB4R2, LYAR, LYPD6B, MACROH2A2, MAD2L1, MANEA, MAPDA, MARS2, MASTL, MBNL3, MBOAT1, MCCC2, MCM10, MCM2, MCM3, MCM4, MCM5, MCM6, MCM7, MCM8, MCMBP, MCOLN2, MDH1B, MED30, MELK, METAP1D, METTL8, MICALL1, MIPEP, MIS18A, MIS18BP1, MIX23, MKI67, MLEC, MLH1, MLST8, MMS22L, MND1, MNS1, MOB3B, MOCOS, MOCS1, MOCS2, MORN1, MPHOSPH9, MPP1, MRAP2, MRE11, MRM1, MRPL1, MRPL11, MRPL12, MRPL13, MRPL3, MRPS12, MRPS2, MRPS25, MRTO4, MSH2, MSH6, MTARC1, MTBP, MTFR2, MTHFD1, MTHFD2L, MUTYH, MXD3, MYBBP1A, MYBL2, MYC, MYH9, MYO19, NAA50, NABP2, NAPA, NARS2, NASP, NAT10, NCAPD2, NCAPD3, NCAPG, NCAPG2, NCAPH, NCAPH2, NCR3LG1, NCS1, NDC1, NDC80, NDUFAF4, NEFH, NEIL3, NEK2, NELL2, NEMP1, NEMP2, NETO2, NEU3, NGFR, NHLH2, NHP2, NIP7, NKX1-2, NKX3-1, NLE1, NMU, NOB1, NOC3L, NOC4L, NOL6, NOLC1, NOP14, NOP16, NOP2, NOP56, NOTCH1, NPHP4, NPM1, NPM3, NPRL3, NR1H3, NR2C2AP, NRG1, NRGN, NRP2, NSD2, NSMCE4A, NT5C, NUBPL, NUCKS1, NUCLEOLIN, NUDCD2, NUDT1, NUDT11, NUDT15, NUDT21, NUDT5, NUDT6, NUF2, NUFIP1, NUP107, NUP155, NUP160, NUP35, NUP37, NUP93, NUSAP1, NXT1, OAS2, OAS3, OAZ1, ODF2, OIP5, OLFML2A, ORC1, ORC6, OSBPL5, OSBPL7, OSGEP, OSGEPL1, OVOL2, OXCT1, P2RY1, PA2G4, PABIR2, PABPC4L, PACRGL, PADI3, PAG1, PAGR1, PAICS, PAK1IP1, PALD1, PALMD, PAN2, PAQR8, PARP1, PARPBP, PARVB, PASK, PBK, PCLAF, PCNA, PCSK9, PDCD2L, PDGFA, PDIA4, PDK1, PDK3, PDLIM2, PDPN, PDPR, PDSS1, PEG10, PELP1, PEMT, PES1, PEX3, PFAS, PFKFB3, PFKL, PFKM, PGAM5, PGM1, PHB2, PHF19, PIAS2, PIF1, PIGQ, PIGW, PIMREG, PINLYP, PKM, PKMYT1, PKN3, PLA2G4A, PLCB2, PLCB3, PLCD4, PLCH2, PLD6, PLEKHA4, PLIN4, PLK1, PLK4, PLTP, PMPCA, PMS1, PNO1, PNPO, PNPT1, POC1A, POGLUT3, POLA1, POLA2, POLD1, POLD2, POLD3, POLE, POLE2, POLE3, POLG2, POLQ, POLR1A, POLR1B, POLR1E, POLR1F, POLR1G, POSTN, PPAN, PPARGC1B, PPAT, PPIH, PPP1R14A, PPRC1, PRC1, PRDM5, PRIM1, PRIM2, PRKCA, PRKCQ, PRKDC, PRMT1, PRMT3, PRMT7, PROB1, PROCR, PRPF40B, PRPS1, PRPS2, PRR11, PRR22, PRR7, PRRC2A, PRSS23, PRUNE2, PRXL2C, PSIP1, PSMC3IP, PSMG1, PSMG4, PSRC1, PSTPIP1, PTGS1, PTGS2, PTMA, PTPN22, PTPRG, PTPRZ1, PTTG1, PUM3, PUS1, PUS7, PYCR3, PYGO1, QDPR, QRFPR, QTRT1, QTRT2, RAB36, RAB3IL1, RABEPK, RACGAP1, RAD18, RAD51, RAD51AP1, RAD51C, RAD51D, RAD54B, RAD54L, RADX, RANBP1, RAPGEFL1, RARA, RASL10B, RAVER1, RBFA, RBL1, RBM14, RBMX, RBMXL1, RECQL4, REXO1, REXO5, RFC2, RFC3, RFC4, RFC5, RFT1, RFWD3, RFX2, RGS14, RHNO1, RHOT2, RIBC2, RILPL2, RIN1, RMI1, RMI2, RNASEH1, RNASEH2A, RNASEH2B, RNPEP, ROBO1, RPA3, RPF2, RPGR, RPGRIP1L, RPIA, RPL22L1, RPL39L, RPL8, RPS2, RPS6KA4, RRM1, RRM2, RRP1, RRP12, RRP15, RRP1B, RRP8, RRP9, RRS1, RSAD1, RTN4RL1, RUMY2, RUVBL1, RUVBL2, RXYLT1, S100A2, S1PR5, SAAL1, SAC3D1, SACK1C, SACK1D, SAMD5, SARS2, SASS6, SCAP, SCARA3, SCARB1, SCFD2, SCN2A, SCN2B, SCN4B, SCPEP1, SDHAF3, SF3A3, SFI1, SFXN2, SGO1, SGO2, SH2B3, SH2D5, SH3BP1, SHCBP1, SHMT1, SHMT2, SHQ1, SIGMAR1, SIMC1, SIVA1, SKA1, SKA3, SKP2, SLC16A7, SLC16A9, SLC19A1, SLC25A10, SLC25A19, SLC25A22, SLC25A37, SLC25A40, SLC25A5, SLC27A5, SLC29A1, SLC35D4, SLC37A4, SLC3A2, SLC43A1, SLC43A3, SLC47A1, SLC7A4, SLC7A5, SLC7A8, SLC8A1, SLF1, SLFN13, SMC1A, SMC2, SMC4, SMIM10L2A, SNAI2, SNCA, SNRNP25, SNRNP40, SNRPA, SNRPD1, SNRPF, SNX5, SORD, SORL1, SOX2, SOX6, SPAG5, SPATA33, SPATA6, SPC24, SPC25, SPDL1, SPICE1, SPINDOC, SPNS1, SRGAP3, SRM, SRSF1, SRSF2, SRSF7, SSBP4, SSRP1, STAC, STAR, STIL, STK32B, STOM, STOML2, SUCLG2, SUGCT, SULT1A1, SUPT16H, SUV39H1, SUV39H2, SYK, SYT8, TACC3, TAF1A, TAF8, TARS2, TBC1D31, TCEA3, TCOF1, TCTN1, TEAD4, TEDC1, TEDC2, TELO2, TENM2, TEX10, TEX261, TEX30, TFAP4, TFDP1, TFPI2, TGFBI, THADA, THAP12, THBS2, THBS3, THNSL1, THOC6, THOP1, THSD1, THUMPD2, THYN1, TICRR, TIMELESS, TIMM21, TIMM9, TIPIN, TK1, TLL1, TLR3, TMEM123, TMEM161A, TMEM177, TMEM201, TMEM204, TMEM237, TMEM263, TMEM38B, TMEM39B, TMEM74, TMPO, TMT1A, TMX1, TNFRSF8, TNS1, TOE1, TOMM22, TOMM40, TONSL, TOP1MT, TOP2A, TOP3A, TOPBP1, TOR3A, TP53AIP1, TP63, TPX2, TRA2B, TRABD, TRAF3IP2, TRAF7, TRAIP, TRAP1, TRDMT1, TREM2, TRERF1, TRIB2, TRIM47, TRIM59, TRIM65, TRIP13, TROAP, TSEN2, TSHZ1, TSPAN4, TSPAN5, TSR1, TTC27, TTF2, TTK, TTLL12, TTLL7, TTYH2, TUBA1B, TUBAL3, TUBE1, TUBGCP3, TWNK, TYMS, UBE2C, UBE2S, UBE2T, UBE3D, UBIAD1, UBR7, UBXN11, UCHL1, UCHL5, UCN2, UGT8, UHRF1, UNG, URB1, URB2, USP1, USP13, UTP15, UTP20, VDR, VRK1, VSNL1, WBP11, WDHD1, WDR12, WDR3, WDR35, WDR4, WDR43, WDR5, WDR62, WDR76, WDR77, WDR90, WRAP53, XRCC2, XRCC3, XYLB, YDJC, YEATS4, ZBED3, ZBTB24, ZDHHC8, ZFP42, ZGRF1, ZNF215, ZNF280B, ZNF296, ZNF367, ZNF395, ZNF488, ZNF492, ZNF530, ZNF584, ZNF724, ZNF732, ZNF850, ZNF883, ZNF90, ZRANB3, ZWILCH, ZWINT

Column: 41467_2022_32098_MOESM7_ESM.xlsx-AFF4_Up-Supplementary_Data4_Genes_differentially_expressed_with_AFF1_or_AFF4_knockdown
Caption: To explore the roles of AFF1 and AFF**4**  Supplementary Data 4
Genes (479): ABCA12, ABCD1, ABTB2, ACER2, ACTA2, ACVR2B, ACYP2, ADAM19, ADAM23, ADAMTS13, ADAMTS7, ADCY1, ADGRG1, ADGRL3, ADHFE1, ADPRHL1, AKR1C1, AKR1C2, ANK1, ANKRD29, ANKUB1, AP1S1, APOE, ARID3A, ARRDC4, ARSD, ARVCF, ASPRV1, ASTN2, ATOSB, ATP5MGL, ATP6V1B2, ATXN1, ATXN7L3B, B3GAT3, BACH2, BBC3, BEST1, BMF, BMP1, BRI3, BTG2, C12orf76, C19orf33, C1QTNF1, C1orf53, C3orf52, CACFD1, CACNA2D4, CALCOCO1, CALML3, CALML5, CAPN12, CAPS, CARD18, CASTOR1, CBARP, CCDC157, CDH2, CDIP1, CDKN1A, CDKN1B, CDKN2B, CEL, CEMIP, CEP19, CES2, CFAP410, CFAP68, CHD7, CHST2, CIMAP3, CITED4, CMKLR2, CNFN, CNIH3, COL4A5, COL5A1, COL5A2, COMMD6, COMMD9, COQ8A, CORO6, CPE, CPQ, CREBRF, CRLF1, CRTC1, CSMD2, CSNK1G1, CST3, CTF1, CTSD, CTSF, CTSH, CYB5D2, CYBA, CYSRT1, DACT1, DAPK1, DBNDD1, DCAKD, DCUN1D3, DENND6B, DET1, DHRS3, DISP2, DIXDC1, DMPK, DNAAF19, DNAAF9, DNAH1, DNAI3, DNAJB2, DNASE1, DOCK8, DPP4, DPYSL4, DTNA, DTX3, DUOX2, DUSP22, DUSP8, DYRK1B, EDA2R, EDDM13, EDIL3, ELFN2, EME2, ENDOV, ENTPD7, EPHA4, EPHB2, EPPK1, EVA1B, F8, FAM13B, FAM13C, FAM222B, FAM43A, FANK1, FAP, FAXDC2, FBXL2, FBXL8, FBXO10, FBXO32, FBXW7, FER1L6, FGD3, FILIP1L, FNIP2, FTH1, FTL, FUCA1, GAA, GABARAPL1, GAMT, GARIN5A, GASK1B, GDF15, GDNF, GDPD1, GLI4, GLIPR1, GLMP, GNPTG, GPC4, GPNMB, GPR143, GPR157, GPR68, GPX3, GRN, GSN, GSTM3, GSTT1, H1-2, H2AC6, H2BC12, H2BC5, HABP4, HBP1, HEXA, HIC1, HIC2, HINFP, HMGA2, HMOX1, HNMT, HOXC11, HOXC13, HSD11B1L, HSPB8, ID1, IDUA, IER5L, IFITM10, IGFBP2, IGFBP4, IL6R, INAFM2, ING4, INKA2, INPP5D, IRF1, ISCU, ISYNA1, ITM2A, IVL, JARID2, KANK3, KANK4, KCNMA1, KCNMB4, KCTD21, KDM4B, KHDRBS3, KIAA0319L, KIF26B, KLHDC8B, KRTDAP, LBH, LCE3D, LGALS7, LGALS7B, LGI3, LGR6, LIMK1, LIMK2, LMBR1L, LMF1, LOC728392, LOC730098, LPXN, LRP1, LRRC56, LYNX1, LYRM9, MAF, MAFB, MAML3, MAP3K10, MAPRE3, MARCKSL1, MATCAP1, MCF2, MCHR1, MCOLN1, MCTP1, MFGE8, MIDN, MIMS2, MMP2, MMP24OS, MMP28, MMP3, MN1, MORN4, MXD1, MXD4, MYL5, NABP1, NADSYN1, NATD1, NCKAP5, NDUFA2, NEFL, NES, NHLRC1, NKAPL, NLRP1, NME5, NME7, NOL4L, NOP53, NPBWR1, NPEPPS, NR4A2, NR6A1, NREP, NTN4, NUPR1, NYNRIN, OCA2, OSCP1, OTUB2, OXLD1, P2RY2, PAPLN, PAPPA, PBX1, PBXIP1, PCSK1N, PDK2, PEX11G, PFDN5, PGF, PGPEP1, PHLDB3, PHPT1, PIK3IP1, PINLYP, PLA2G4C, PLA2G6, PLCD3, PLD1, PLEKHF1, PLEKHG1, PLIN4, PLLP, PLPP3, PMEPA1, PODNL1, PODXL, PODXL2, PORCN, POSTN, POU3F1, PPP2R2B, PRKAA2, PSAP, PTCHD4, PTPRK, PTPRM, PTRHD1, PWWP3B, QPCT, RAC2, RAMP1, RASSF10, REEP6, RGS12, RNASE7, RNF128, RNF44, RPL11, RPL13A, RPL18A, RPL21, RPL23A, RPL27, RPL27A, RPL28, RPL37, RPL41, RPS10, RPS15A, RPS19, RPS20, RPS24, RPS27, RPS27L, RPS28, RPS29, SATB1, SBK1, SBSN, SCN2A, SEC31B, SECISBP2, SELENOP, SERPINE2, SESN1, SESN2, SFRP1, SFXN5, SHC4, SIGLEC15, SIPA1L2, SLC22A23, SLC22A3, SLC2A11, SLC35D2, SLC35E2B, SLC44A5, SLITRK6, SMPDL3B, SNCG, SNN, SOCS1, SOX4, SP140, SPATA7, SPINK5, SPNS1, SPOCK1, SPRR3, SPRY1, SPTB, SRPX2, ST8SIA1, STAT4, STK10, STK40, STN1, SUGCT, SULF1, SVIL, SWT1, SYCE1L, SYNC, SYTL5, TCEA2, TCN1, TGFBI, THAP8, TIMM8B, TIMP3, TMC4, TMEM187, TMEM198, TMEM255B, TMEM86A, TNFRSF10C, TNFRSF14, TNRC6A, TOM1, TP53I3, TP53INP1, TP53INP2, TPGS1, TPRG1L, TRAPPC6A, TRIAP1, TTC14, TTLL1, TUSC2, TXNDC17, TXNIP, UBTD1, ULK1, UQCC6, USP51, VAMP5, VANGL2, VAV3, VRK3, VWCE, WBP1L, WDR81, WNT7B, WNT9A, YPEL3, ZBTB20, ZCCHC24, ZEB1, ZFYVE1, ZMAT5, ZNF135, ZNF138, ZNF155, ZNF195, ZNF224, ZNF225, ZNF253, ZNF254, ZNF302, ZNF385A, ZNF432, ZNF503, ZNF517, ZNF524, ZNF564, ZNF578, ZNF580, ZNF606, ZNF708, ZNF79, ZNF821, ZNF841, ZNF843, ZNF91, ZNFX1, ZSCAN31, ZSWIM3, ZSWIM4, ZSWIM7, ZSWIM8

Column: 41467_2022_32098_MOESM7_ESM.xlsx-AFF4_Down-Supplementary_Data4_Genes_differentially_expressed_with_AFF1_or_AFF4_knockdown
Caption: To explore the roles of AFF1 and AFF**4**  Supplementary Data 4
Genes (815): ABI3BP, ACSS2, ADAM9, ADAMTS1, ADAMTS6, ADAMTSL1, ADCK2, ADGRG6, AFF4, AFG2A, AHI1, AIF1L, ALDH1L2, ALG10B, ALMS1, AMOTL2, ANKRD33B, ANP32E, ANPEP, APLN, APOL1, ARHGAP11A, ARHGAP11B, ARHGAP19, ARHGAP33, ARHGAP44, ARHGAP45, ARHGEF39, ARK2C, ARL5B, ARPIN, ARRB1, ASF1B, ASIC1, ASPM, ASS1, ATAD2, ATAD5, ATF3, ATL3, AUNIP, AURKA, AURKB, AXL, AZIN1, B3GALNT1, B3GNT5, BARD1, BDH1, BIRC3, BIRC5, BLM, BLMH, BPNT2, BRCA1, BRCA2, BRI3BP, BRIP1, BTN3A3, BUB1, BUB1B, C18orf54, C1R, C1S, C1orf115, C2orf69, C4orf46, C5, C5orf34, CACNB1, CACNG4, CALB1, CAMK1, CAMK4, CAMKK1, CARNMT1, CASP8AP2, CBL, CBX2, CCBE1, CCDC15, CCDC152, CCDC18, CCL20, CCN1, CCNA2, CCNB1, CCNB2, CCNE2, CCNF, CCP110, CCSAP, CD274, CD40, CDC20, CDC25A, CDC25C, CDC45, CDC6, CDC7, CDCA2, CDCA3, CDCA5, CDCA7, CDCA7L, CDCA8, CDK1, CDK2, CDKL1, CDKN2C, CDKN3, CDT1, CENPA, CENPE, CENPF, CENPH, CENPI, CENPK, CENPL, CENPM, CENPN, CENPO, CENPQ, CENPU, CENPV, CENPW, CEP128, CEP152, CEP55, CEP57, CEP78, CEP97, CFAP97, CGAS, CHAF1A, CHAF1B, CHEK1, CHPT1, CHRNA5, CHST6, CHTF18, CHUK, CIDEA, CIP2A, CIT, CKAP2, CKAP2L, CKS1B, CKS2, CLDN11, CLDN23, CLIC3, CLMP, CLSPN, CNNM4, CNTLN, CNTNAP1, COL12A1, COL8A1, COL9A2, CPA4, CPAP, CPT1A, CRABP2, CRACR2B, CREB3L2, CREBL2, CRIP2, CSGALNACT2, CTDSPL2, CTNNAL1, CX3CL1, CXCL1, CXCL16, CXCL2, CXCL3, CXCL8, CYP7B1, DBF4, DBF4B, DCK, DCLRE1A, DCLRE1B, DDIAS, DDX11, DDX60, DEK, DENND2A, DENND5A, DEPDC1, DEPDC1B, DERL3, DFFB, DGKE, DHCR24, DHTKD1, DIAPH3, DLGAP5, DLL1, DNA2, DNAJC3, DNAJC9, DNMT1, DOCK10, DONSON, DPYD, DPYSL3, DSCC1, DSN1, DTL, DUSP1, DUSP5, DUSP9, DUT, E2F1, E2F2, E2F8, EBP, ECHDC3, ECM2, ECT2, EDN1, EDNRA, EFEMP1, EFS, EGR1, EIF5A2, ELK4, ELOVL5, EMB, EME1, EMP2, ENPP1, EPCAM, EPN3, EPOP, EPOR, EPS8, ERCC6L, EREG, ERI1, ERO1B, ERRFI1, ESCO2, ESM1, ESPL1, EVPL, EXO1, EXPH5, EZH2, F3, FABP3, FADS2, FAM111A, FAM111B, FAM161A, FAM181B, FAM91A1, FANCA, FANCB, FANCD2, FANCG, FANCI, FANCL, FAR1, FAR2, FASN, FBXL17, FBXO5, FBXW11, FCHO1, FEN1, FGFBP1, FGFR3, FGFR4, FIGNL1, FIRRM, FKBP14, FKBP5, FLVCR1, FNDC10, FOS, FOXM1, FRMPD4, FSD1, FST, G2E3, G3BP1, GALNT12, GAS2L3, GCLM, GCNT1, GCOM1, GEN1, GGH, GINS1, GINS2, GINS3, GINS4, GJC1, GK5, GLB1L3, GMNN, GMPS, GNB4, GNPNAT1, GOLT1B, GPD1L, GPD2, GPR63, GPRIN2, GREB1L, GRPEL2, GTF2H3, GTSE1, H1-10, H2AX, H2AZ1, HACD2, HAS2, HASPIN, HAUS2, HAUS4, HAUS8, HELLS, HERPUD1, HES1, HFE, HHIP, HINT3, HJURP, HMGB1, HMGB2, HMGCS1, HMGN2, HMMR, HNRNPDL, HNRNPH3, HOOK1, HPSE, HROB, HS2ST1, HSP90B1, HSPA5, HYAL1, HYOU1, ICA1L, ICAM5, IDH2, IER3, IFITM2, IL12RB2, IL17RD, IL1R2, IL1RN, IL23A, IMPA2, INCENP, INSIG1, IPMK, IQGAP3, ITGB2, ITPK1, ITPRIPL1, JADE1, JDP2, JPH1, KCNQ5, KCNS3, KHK, KIF11, KIF12, KIF14, KIF15, KIF18A, KIF18B, KIF20A, KIF20B, KIF22, KIF23, KIF24, KIF26A, KIF2C, KIF4A, KLF6, KLHL15, KLHL8, KLK1, KNL1, KNTC1, KPNA3, KRT75, L2HGDH, LAMP3, LARP1B, LFNG, LIG1, LIN54, LIN9, LIPG, LMAN1, LMNB1, LMO7, LMX1B, LOXL2, LPIN1, LRP8, LRRC34, LRRC58, LRRCC1, LRRN4, LYPD6, LZTS1, MACC1, MAD2L1, MAL2, MAP2K1, MAP3K14, MAP3K20, MAP3K21, MAP3K5, MASTL, MATN3, MBLAC2, MBNL3, MCM10, MCM2, MCM3, MCM4, MCM5, MCM6, MCM7, MCM8, MCM9, MCMBP, MDFIC, MELK, MEOX1, MESD, MFAP3, MGLL, MIB1, MINDY2, MIS18A, MIS18BP1, MKI67, MMP25, MMRN2, MMS22L, MND1, MOCS2, MPHOSPH9, MRC2, MSH2, MSH6, MSN, MT2A, MTARC1, MTBP, MTFR2, MTHFD1, MTHFD2, MTX3, MX2, MYBL1, MYBL2, MYC, MYCBPAP, MYO19, MZT1, NAF1, NASP, NCAPD2, NCAPD3, NCAPG, NCAPG2, NCAPH, NCOA7, NDC1, NDC80, NEBL, NEIL3, NEK2, NEK7, NEMP1, NFKBIZ, NHLRC2, NIPAL1, NMI, NOAZFP, NPNT, NPW, NR4A1, NR4A2, NRARP, NRAS, NRGN, NRK, NSD2, NUDT15, NUF2, NUSAP1, NXPH4, OAS3, OGFRL1, OIP5, OPHN1, OPLAH, ORC1, ORC6, OTULINL, OVOL1, P3H3, PABIR2, PABPC4L, PAPSS2, PARP1, PARPBP, PASK, PAWR, PBK, PCGF5, PCK2, PCSK6, PCSK9, PDE1C, PDIA4, PDIA6, PEAK1, PHGDH, PID1, PIF1, PIMREG, PKMYT1, PKN1, PKN3, PLEKHA4, PLEKHA6, PLK2, PLK4, PLXND1, PM20D2, PMS1, PNLIPRP3, POC1A, POGLUT3, POLA1, POLA2, POLD1, POLD3, POLE, POLE2, POLQ, POLR3G, PPAT, PPIP5K2, PRC1, PREX1, PRIM1, PRMT3, PRPS2, PRR11, PRRG4, PRUNE2, PSAT1, PSIP1, PSMC3IP, PSRC1, PTGS2, PTP4A1, PTPN11, PUS7, PYGO1, QSER1, RAB27B, RAB33B, RACGAP1, RAD1, RAD18, RAD51, RAD51AP1, RAD54B, RAD54L, RAPH1, RAVER2, RBL1, RBM24, RBMX, RBPJ, RCC1, RECQL4, REEP3, REXO5, RFC2, RFC3, RFC4, RFC5, RFXAP, RGCC, RGS2, RHNO1, RHOV, RIF1, RIPPLY3, RMI1, RMI2, RNASEH2A, RNF125, RNF138, ROBO4, RPIA, RPL22L1, RPS6KL1, RRM1, RRM2, RTKN2, S1PR1, S1PR3, SACK1D, SANBR, SAPCD2, SASS6, SCAI, SCARA3, SCD, SCEL, SCML1, SCNN1A, SCUBE2, SEC13, SEC23B, SEC24D, SEMA3B, SEMA4A, SEMA5A, SEMA6B, SERPINB2, SERTAD4, SFMBT1, SFR1, SGK1, SGO1, SGO2, SHCBP1, SHMT1, SHROOM1, SIMC1, SIX4, SKA1, SKA3, SKIC2, SKP2, SLBP, SLC10A2, SLC10A7, SLC16A14, SLC16A9, SLC1A4, SLC25A32, SLC25A33, SLC25A40, SLC29A1, SLC29A2, SLC2A3, SLC35A3, SLC36A4, SLC39A14, SLC43A1, SLC44A2, SLC5A3, SLC6A11, SLC7A11, SLC7A2, SLC8A1, SLCO4A1, SLCO4C1, SLF1, SLFN11, SLFN13, SLIT2, SMAD5, SMC1A, SMC2, SMC4, SMC5, SMCHD1, SMCO4, SNRPD1, SNX10, SOCS3, SOD2, SPAG5, SPAST, SPATA13, SPC24, SPC25, SPCS3, SPDL1, SPIN4, STAC, STARD4, STAT5A, STIL, STK17B, STK26, STK32C, STRN, SUPT16H, SUV39H1, SV2A, SYN1, SYNE4, SYNM, SYT14, SYT7, TACC1, TACC3, TCF19, TCOF1, TEAD1, TEDC1, TEDC2, TENT4B, TESMIN, TFAP4, TFCP2L1, TFPI2, THAP5, THOC6, THY1, TICRR, TIFA, TIMELESS, TK1, TMED7, TMEM171, TMEM200B, TMEM97, TMPO, TMPRSS4, TMTC3, TNFAIP3, TNFRSF18, TNFRSF8, TONSL, TOP2A, TOPBP1, TPD52, TPX2, TRAIP, TRIM36, TRIM44, TRIM47, TRIM59, TRIP13, TROAP, TRPV4, TSC22D3, TTC21B, TTC39B, TTF2, TTK, TUB, TUBA1B, TWSG1, TXNDC16, TYMS, UAP1L1, UBA7, UBE2C, UBE2T, UBR7, UBXN2B, UGDH, UHRF1, USF3, USP1, USP12, USP13, USP37, VGLL1, VKORC1L1, VMA21, VRK1, WDHD1, WDR62, WDR76, WIPF1, WIPF3, WNT5A, XRCC2, XRCC3, YARS1, YEATS4, YES1, ZBTB24, ZBTB41, ZDHHC20, ZDHHC6, ZGRF1, ZNF100, ZNF165, ZNF280B, ZNF367, ZNF492, ZNF519, ZNF695, ZNF724, ZNF750, ZNF90, ZP4, ZWILCH, ZWINT, ZYG11A, ZYG11B

Column: 41467_2022_32098_MOESM6_ESM.xlsx-24-hour_KL_Down-Supplementary_Data3_Genes_differentially_expressed_with_24-hour_KL_treatment
Caption: 945 downregulated genes (fold change ≥2, p < 0.05, two-tailed, Wald test, Supplementary Data **3**)  Supplementary Data 3
Genes (917): AAAS, AADAT, AASS, ACAD9, ACD, ADAT2, ADISSP, ADM5, ADORA2B, AGMAT, ALDH16A1, ALDH1B1, ALDH7A1, ALYREF, AMOT, ANKLE1, ANLN, ANP32E, APLN, APOO, ARHGAP11A, ARHGAP11B, ARHGAP19, ARHGAP33, ARHGDIB, ARHGEF19, ARHGEF26, ARHGEF39, ARL4C, ARL6IP1, ARMC6, ASF1B, ASPM, ATAD2, ATAD3A, ATAD3B, ATAD5, ATP23, ATP5MC1, ATP5MC3, ATPSCKMT, AUNIP, AURKA, AURKB, B4GALNT4, BANF1, BARD1, BBS5, BCCIP, BCL2L12, BDH1, BDKRB2, BEND3, BIRC5, BLM, BOP1, BORA, BRCA1, BRCA2, BRI3BP, BRIP1, BRIX1, BUB1, BUB1B, BUD13, C18orf54, C1QBP, C21orf58, C4orf46, C5orf34, CACYBP, CALML3, CAMK4, CAV1, CAVIN2, CBR1, CBR3, CBX2, CBX3, CBX5, CCBE1, CCDC134, CCDC138, CCDC150, CCDC18, CCDC34, CCDC74A, CCDC77, CCN1, CCN2, CCNA2, CCNB1, CCNB2, CCND3, CCNE2, CCNF, CCT2, CD320, CDC20, CDC25A, CDC25C, CDC45, CDC6, CDC7, CDCA2, CDCA3, CDCA4, CDCA5, CDCA7, CDCA7L, CDCA8, CDH24, CDK1, CDK2, CDK4, CDKN2C, CDKN3, CDT1, CENPA, CENPE, CENPF, CENPH, CENPI, CENPK, CENPL, CENPM, CENPN, CENPO, CENPP, CENPQ, CENPS, CENPU, CENPW, CENPX, CEP128, CEP15, CEP152, CEP55, CEP72, CEP78, CFAP119, CHAC2, CHAF1A, CHAF1B, CHEK1, CHEK2, CHRNA5, CHTF18, CIP2A, CIT, CKAP2, CKAP2L, CKS1B, CKS2, CLDN11, CLN6, CLSPN, CLUH, CNPY4, CNTN1, CNTNAP2, COL18A1, COL1A2, COL4A1, COL4A2, COL5A2, COL8A1, COMMD4, COQ2, COQ3, CPA4, CPAP, CSE1L, CTNNAL1, CTPS1, CTU2, CYP24A1, DBF4, DBF4B, DCLRE1B, DCT, DCTPP1, DDAH1, DDIAS, DDN, DDX11, DDX39A, DDX60, DEK, DENND2A, DEPDC1, DEPDC1B, DEPDC7, DHCR24, DHFR, DHX15, DHX37, DHX9, DIAPH3, DLGAP5, DLL1, DMC1, DNA2, DNAAF19, DNAAF3, DNAJA1, DNAJC17, DNAJC9, DNMT1, DOCK10, DOCK4, DONSON, DPF1, DPYSL3, DSCC1, DSN1, DTL, DTYMK, DUS4L-BCAP29, DUSP9, DUT, DYNC2I2, DZIP1, E2F1, E2F2, E2F8, EARS2, EBNA1BP2, EBPL, ECT2, EDRF1, EED, EFCAB11, EFEMP1, EFR3B, EIF5A, ELAVL2, EMC9, EME1, ENC1, ENOSF1, EOMES, ERCC6L, ERVMER34-1, ESCO2, ESPL1, ESR1, ETV1, EVL, EXO1, EXOSC2, EXOSC3, EXOSC5, EXOSC9, EXTL2, EZH2, F12, FAAP24, FAM111B, FAM13A, FAM161A, FAM171A2, FAM216A, FANCA, FANCB, FANCC, FANCD2, FANCG, FANCI, FANCM, FASN, FASTKD3, FAXC, FBL, FBXO5, FDXACB1, FEN1, FGF1, FGFBP1, FGFR3, FGFR4, FH, FHOD1, FHOD3, FIGNL1, FIRRM, FJX1, FLVCR1, FOXM1, FST, FXN, FZD2, G2E3, GALNT14, GBP1, GCAT, GCSH, GDF11, GEMIN4, GEMIN5, GEMIN6, GEN1, GGCT, GGH, GINS1, GINS2, GINS3, GINS4, GJA5, GJB2, GLB1L2, GLUL, GMNN, GNB1L, GNG2, GPAT2, GPR63, GPRIN1, GPSM2, GRK6, GRWD1, GSTCD, GTSE1, H2AX, H2AZ1, H2AZ2, HADH, HAS3, HASPIN, HAT1, HAUS1, HAUS5, HAUS6, HAUS7, HAUS8, HELLS, HJURP, HMBS, HMG20B, HMGB1, HMGB2, HMGCS1, HMGN2, HMGN3, HMGN5, HMMR, HNRNPA2B1, HNRNPAB, HNRNPC, HNRNPD, HNRNPDL, HNRNPL, HNRNPM, HNRNPR, HPDL, HROB, HSP90AA1, HSP90AB1, HSPA2, HSPA8, HSPE1, HYLS1, ID3, IFI44, IFI44L, IFIT1, IFIT3, IFIT5, IFITM1, IFRD2, IGFBP2, IKBIP, IL7R, INCENP, IPO4, IPO9, IQGAP3, IRS1, ISG15, ISM1, ISOC2, ITGA4, ITGB3BP, ITGB6, ITM2A, IVNS1ABP, JADE1, JAG2, JMJD8, KAT2A, KCNJ15, KCNQ5, KHSRP, KIF11, KIF14, KIF15, KIF18A, KIF18B, KIF20A, KIF20B, KIF22, KIF23, KIF24, KIF26A, KIF2C, KIF4A, KIF4B, KLHDC4, KLHL13, KLK9, KNL1, KNSTRN, KNTC1, KPNA2, KREMEN2, KRT222, KRT4, KRT5, LAP3, LAPTM4B, LARGE2, LAS1L, LBR, LDHB, LFNG, LIG1, LIN9, LMNB1, LMNB2, LPCAT3, LRFN1, LRIG3, LRP3, LRP4, LRR1, LRRC20, LRRC34, LRRC45, LRRCC1, LRRN4, LSM3, LSM5, LSM6, LSM7, LTB4R2, LTBP1, LYAR, LYPD6, LYRM7, LZTS1, MAD2L1, MAGOHB, MAP3K14, MASTL, MCM10, MCM2, MCM3, MCM4, MCM5, MCM6, MCM7, MCM8, MCMBP, MED30, MELK, MEST, METTL1, MEX3A, MIS18A, MIS18BP1, MIX23, MKI67, MMACHC, MMS22L, MND1, MNS1, MOB3B, MPHOSPH9, MPP1, MPP4, MRE11, MRPL1, MRPL11, MRPL12, MRPL16, MRPL17, MRPL20, MRPS28, MRTO4, MSH2, MSH6, MT1E, MT1X, MT2A, MTARC1, MTBP, MTFR2, MTHFD1, MTHFD2L, MX1, MX2, MXD3, MXRA5, MYBBP1A, MYBL1, MYBL2, MYH10, MYH15, MYO19, NASP, NAT10, NCAPD2, NCAPD3, NCAPG, NCAPG2, NCAPH, NCAPH2, NDC1, NDC80, NDUFAF4, NEIL3, NEK2, NEMP1, NEMP2, NETO2, NEXN, NID2, NME1, NME2, NMU, NOC3L, NOG, NOL11, NOL6, NOP16, NOP56, NPM1, NPM3, NREP, NRG1, NRGN, NRK, NSD2, NSMCE4A, NTHL1, NUCKS1, NUCLEOLIN, NUDT1, NUDT15, NUF2, NUP107, NUP205, NUP35, NUP37, NUP62, NUP85, NUP93, NUSAP1, OAS1, OAS2, OAS3, ODF2, OIP5, OLFML3, ORC1, ORC6, OSGEP, OXCT1, P3H3, PA2G4, PABIR2, PABPC4L, PAGR1, PAICS, PARP1, PARP2, PARP9, PARPBP, PASK, PAXIP1, PBK, PCLAF, PCNA, PDSS1, PDXP, PEG10, PFAS, PFKFB3, PFKM, PGAM5, PGP, PHB1, PHF19, PHLDB1, PIF1, PIK3C2G, PIMREG, PKIA, PKMYT1, PKN3, PLAC1, PLCD4, PLEKHA4, PLK1, PLK2, PLK4, PLS1, PNKD, PNPT1, POC1A, PODXL2, POLA1, POLA2, POLD1, POLD2, POLD3, POLE, POLE2, POLE3, POLQ, POLR1G, POLR2H, POLR3G, POLR3H, POLR3K, POP1, POP7, PPIH, PPP1R14A, PPP5C, PRADC1, PRC1, PRICKLE1, PRIM1, PRIM2, PRKDC, PRMT1, PRMT7, PROB1, PRPF31, PRPS1, PRPS2, PRR11, PRSS21, PRTFDC1, PRUNE2, PSIP1, PSMC3IP, PSRC1, PTGER4, PTHLH, PTMA, PTTG1, PUM3, PYCR3, QTRT1, RACGAP1, RAD18, RAD51, RAD51AP1, RAD51C, RAD54B, RAD54L, RANBP1, RBBP7, RBL1, RBM14, RCC1, RECQL4, REXO5, RFC2, RFC3, RFC4, RFC5, RFWD3, RGS4, RIDA, RIGI, RMI1, RMI2, RNASEH2A, RNASEH2C, RNF26, ROR1, RPA1, RPA2, RPA3, RPGRIP1L, RPL22L1, RPL39L, RRM1, RRM2, RTN4RL1, RUMY2, RUVBL1, RUVBL2, S100A2, S1PR3, S1PR5, SAAL1, SACK1D, SAE1, SAMD1, SAMHD1, SAP30, SAPCD2, SASS6, SCARA3, SCARB1, SCFD2, SCLT1, SDF2L1, SDK1, SEMA3D, SEPHS1, SERBP1, SERTAD4, SETMAR, SFXN2, SGO1, SGO2, SH3BP1, SHCBP1, SHMT1, SHPK, SIVA1, SKA1, SKA3, SKIC8, SKP2, SLC10A2, SLC16A7, SLC16A9, SLC19A1, SLC1A3, SLC25A10, SLC25A19, SLC27A5, SLC29A1, SLC39A8, SLC43A3, SLC45A3, SLC5A6, SLF1, SLFN13, SLIRP, SMC1A, SMC2, SMC4, SMPD4, SNRNP25, SNRNP70, SNRPA1, SNRPB, SNRPD1, SNRPE, SNRPF, SNRPG, SORD, SOX2, SP110, SPA17, SPAG5, SPARC, SPATA33, SPC24, SPC25, SPDL1, SRM, SRRT, SRSF1, SRSF2, SRSF3, SRSF6, SRSF7, SSRP1, ST3GAL5, STAC, STAMBPL1, STARD13, STAT1, STIL, STMN1, STMN3, STXBP6, SUPT16H, SUV39H1, SUV39H2, SYNE2, SYT16, SYT8, TACC3, TAF5, TBCD, TCOF1, TDP1, TEAD2, TEDC1, TEDC2, TELO2, TENM2, TEX30, TFAM, TFAP4, TFDP1, THBS1, THBS2, THEM4, THOC1, THOC3, THOC6, THOP1, TICRR, TIMELESS, TIMM10, TIMM21, TIPE1, TIPIN, TK1, TMEM109, TMEM14A, TMEM160, TMEM171, TMEM177, TMEM201, TMEM237, TMEM45A, TMEM97, TMPO, TMT1A, TNNI2, TOE1, TOMM40, TOMM5, TOMM6, TONSL, TOP2A, TOPBP1, TP53AIP1, TPM2, TPX2, TRA2B, TRAIP, TRDMT1, TRIB2, TRIM14, TRIM59, TRIP13, TRMT10C, TRMT61A, TROAP, TSEN2, TSEN34, TTF2, TTI1, TTK, TUB, TUBA1B, TUBA1C, TUBB, TUBB4B, TUBG1, TUBGCP4, TUBGCP5, TYMS, TYR, UBE2C, UBE2S, UBE2T, UBR7, UBXN11, UBXN8, UCHL5, UHRF1, UMPS, UNG, URB2, UROS, USP1, USP13, USP18, UTP20, VRK1, VSNL1, WDCP, WDHD1, WDR4, WDR62, WDR76, WDR77, WDR90, WEE1, WNT10B, WRAP53, XRCC2, XRCC3, XRCC4, XYLB, YEATS4, ZC4H2, ZGRF1, ZNF100, ZNF257, ZNF273, ZNF367, ZNF43, ZNF488, ZNF492, ZNF511, ZNF530, ZNF680, ZNF724, ZNF732, ZNF85, ZNF90, ZWILCH, ZWINT
